Paper: PMC5289111
Source: Rummagene, which extracts columns of genes from supplementary tables. Genes are given as human symbols even where the study used another organism, and not in the table's order.

Column: peerj-05-2831-s003.xlsx-Up_gene-Unnamed_0
Caption: Raw data of TF list of miRNA targets  Click here for additional data file
Genes (220): ACHE ADIPOQ ALDOC ALOX5AP ATP9A AVP AXIN2 B4GALT5 BAG3 BAK1 BAMBI BCL2L2 BDNF BLVRA BNIP3L BTG1 BTG2 CASP2 CBS CCND1 CCND3 CCNE1 CCR5 CCT3 CD68 CD69 CD80 CDH17 CDH5 CEBPB CER1 CHEK1 CHRNA1 CHRNA7 CKS1B CLDN2 CLU CNGA2 CNN2 COL11A2 COL4A2 CRH CRHR1 CRX CSF2RA CSN1S1 CSRP2 CXCL6 CYCS CYP17A1 CYP1A2 DAPK1 DAPK2 DBH DBI DBP DCK DCTN3 DDX6 DFFB DHFR DPEP1 EBP EDN1 EDNRB EEF2 EFNA1 EGR1 EGR2 EHHADH EIF2AK2 EIF4G2 EMP1 EMX2 EN2 EPHA2 EPO ESR1 F3 FADD FAH FGF13 FGF18 FGF20 FGL2 FJX1 FOSL1 FRK FSCN1 FUT1 G6PC1 GAMT GATM GC GYPA HBP1 HES7 HHEX HIP1 HMBS HMGCS1 HOXA1 HOXB1 HOXB2 HOXB7 HPD HTRA1 IGFBP5 IHH IL12B IL15 IL18 IL2 INHBA INSIG2 IRAK2 IRF1 IRF4 ISL1 ITGAL ITGB1 ITGB5 KLF7 KLK10 KPNA3 LCK LCP1 LDLR LUM LYZ MBNL1 MCM5 MDM2 MED22 MLLT10 MOG MUC5B MUC6 MYB MYBL1 NCOR2 NFE2L2 NME3 NOTCH1 NPDC1 NPNT NTRK2 NTS NTSR1 OPRM1 OSCAR PAX2 PCDHB11 PCK2 PEX19 PFKP PGK1 PGR PHLDA1 PMEPA1 PMF1 POLDIP2 PPARG PPP1CB PPP2CA PRF1 PSAP PSMB8 PTH PTHLH PTPN1 RAD51 RARA RASL11B RBL2 RECK RNMT RPL31 RPS15A RUNX2 SATB1 SCARF1 SCNN1A SDC1 SEC23B SERP1 SERPINF2 SFRP1 SFTPB SIX3 SKP2 SLC25A1 SLC39A8 SMAD7 SMPD1 SP4 SPARC SPART SPN SQSTM1 STAT3 STK4 STOM TBXA2R TFRC TGFBI TGFBR2 TH TLX2 TNFSF13B TRIAP1 TTC9 TTPA TXNRD3 UCP1 UTF1 VCP VIPR1 VLDLR ZFP36L1

Column: peerj-05-2831-s003.xlsx-Up_gene-Unnamed_1
Caption: Raw data of TF list of miRNA targets  Click here for additional data file
Genes (148): AR ARNT ATF1 ATF2 ATF3 ATF4 ATF6 BCL3 BCL6 BRCA1 CDX1 CDX2 CEBPA CEBPB CEBPD CEBPE CREB1 CREBBP CREM CTNNB1 DLX5 E2F1 E2F2 E2F3 E2F4 EBF1 EGR1 EGR2 EGR3 EGR4 ELF1 ELK1 EPAS1 ERG ESR1 ESR2 ETS1 ETS2 ETV4 FLI1 FOS FOSB FOSL1 FOSL2 FOXA1 FOXA2 FOXM1 FOXO1 FOXO3 FOXO4 FOXP1 GABPA GATA1 GATA2 GATA3 GLI1 GLI2 HBP1 HIF1A HNF1A HNF4A HOXA1 HOXA10 HOXA5 HOXB1 HOXD3 JUN JUNB JUND KLF6 LEF1 MITF MYB MYC MYOD1 NFAM1 NFATC1 NFATC2 NFIA NFIC NFKB1 NFYA NR1H2 NR1H3 NR2E1 NR2F1 NR3C1 NR4A2 NR5A1 OLIG1 PAX2 PAX3 PAX6 PGR PHOX2A PHOX2B POU1F1 POU2F2 POU5F1 PPARD PPARG PTX3 RARA RARB RARG RBPJ REL RELA RELB REST RUNX2 RXRA SIX3 SMAD1 SMAD2 SMAD3 SMAD4 SMAD7 SOX10 SOX2 SP1 SP2 SP3 SP4 SPI1 SREBF1 SREBF2 SRF STAT1 STAT2 STAT3 STAT5A STAT5B TBP TCF3 TCF4 TCF7 TCF7L2 TFAP2A TFAP2B TFAP2C TP53 USF1 USF2 VDR WT1 YY1 ZBTB16

Column: peerj-05-2831-s003.xlsx-Down_gene-Unnamed_0
Caption: Raw data of TF list of miRNA targets  Click here for additional data file
Genes (48): ACSL4 ADGRG2 ADH1B AKAP4 ANGPTL2 ATG12 BAG2 BMP4 CALM1 CAPN2 CASP3 CDK6 CDKN2B CTSE CXCL14 CYBB CYP3A4 CYP7A1 DIO2 DPP4 EFNB2 EMB GABRA6 GJA1 HAS2 HLA-DPB1 HSF1 HSPA1A IGF1 IL2RA KLF5 LECT2 MAFA MMP7 MYF5 NPPC NPY1R OSTN PEX3 RGS4 SCGB2A2 SLC2A2 SPRY2 STAT1 TIMP3 TMEM69 TNFSF10 TOMM20

Column: peerj-05-2831-s003.xlsx-Down_gene-Unnamed_1
Caption: Raw data of TF list of miRNA targets  Click here for additional data file
Genes (60): CEBPA CEBPB CEBPD CREB1 CTNNB1 DBP E2F1 E2F4 EP300 ETS1 FOXA1 FOXA2 FOXM1 FOXO1 FOXO3 GATA1 GLI1 GLI2 HNF1A HNF1B HNF4A JUN LEF1 MYC NFIC NFKB1 NKX2-2 NOTCH1 NR1H2 NR1H3 NR2F2 PAX3 PDX1 PGR POU1F1 POU2F1 PPARA PPARG RARA RBPJ REL RELA RUNX2 SMAD1 SMAD2 SMAD3 SMAD4 SMAD6 SP1 SPI1 STAT1 STAT2 STAT3 STAT5A STAT5B TBP TCF7L2 TFAP2A USF1 YY1

Column: peerj-05-2831-s001.xlsx-hsa-miR-106b-Unnamed_0; peerj-05-2831-s001.xlsx-hsa-miR-20a-Unnamed_0
Caption: Raw data of miRNA targets  Click here for additional data file
Genes (99): ARHGAP12 ARID4B ATG16L1 BAMBI BBIP1 BRMS1L BTG3 C18orf32 CCL1 CD69 CDC37L1 CENPQ CFL2 CHRM2 CLIP4 CMTR2 COMMD6 COX8C CTSA CXCL6 CYBRD1 DDHD1 DENND10 DERL2 DUSP2 DYNC1LI2 E2F5 EMSY ENPP5 EPHA4 EZH1 F3 FAM169A FAM219B FBXO48 FCHO2 FGD4 FGL2 FICD FJX1 GPR137C GPR6 GUCY1A1 HAUS8 HOXB13 IRF9 ITPRIPL2 JPT1 KCNK10 LIN7B MAP3K2 MASTL MIMS1 MRPL24 MRPL43 MYT1L NABP1 NAGK NKIRAS1 NUP35 PBX3 PDCD1LG2 PFKP PFN2 PKD2 PLEKHA3 PRRG1 PTH PTHLH RAB22A RASD1 RASL11B RGMB RHOC RNF128 RNH1 RPS15A RRAGD RSRP1 SEMA4B SERF1A SERF1B SERP1 SFR1 SLC17A7 SLC35E3 SLITRK3 SPACA4 SQSTM1 STAT3 TGFBR2 TMEM138 TRAPPC14 VLDLR ZBTB7A ZFP3 ZNF367 ZNF800 ZNFX1

Column: peerj-05-2831-s001.xlsx-hsa-miR-125b-Unnamed_0
Caption: Raw data of miRNA targets  Click here for additional data file
Genes (88): ABTB1 ACCSL ACHE ACTMAP ARHGAP40 ARID3B ARMC7 ASPHD1 BAK1 BIN2 BMF C19orf38 C1orf210 C6orf47 CCNJ CCR5 CD5L CDH5 CXCL13 DOCK3 DRAM2 DUS1L EIF1AD ENTPD1 EPO FBXW4 GCNT1 GEMIN2 HDDC3 HTATIP2 IL31 IRF4 KBTBD4 KCNIP3 KHNYN KLF13 LFNG LYZL6 MAP2K7 MRAP MTFP1 NCR3LG1 NECAB3 NEU1 NLRC5 NPL OLFML2A OSBPL9 PCTP PLEKHA8 PODXL PPP1R12B PRELID2 PSMB8 RAB3D RAD54L2 RFXANK RIN3 RTP1 SAA4 SANBR SERTAD3 SLC25A35 SLC26A6 SLC39A9 SSTR3 STARD13 SWSAP1 SYT2 TCTA TET2 TIFAB TMEM168 TMEM177 TMLHE TNFSF4 TOR2A TRIAP1 TRIM71 TSEN54 TSNARE1 TTPA TXNRD3 VPS4B ZFP62 ZNF460 ZNF543 ZNF814

Column: peerj-05-2831-s001.xlsx-hsa-miR-130b-Unnamed_0
Caption: Raw data of miRNA targets  Click here for additional data file
Genes (98): ABRAXAS2 ACBD5 ACVR1 ARHGAP12 BTG1 C12orf75 C4orf36 CALM2 CBFB CBY1 CCDC126 CD69 CHMP3 CHST1 CPEB1 CPEB3 CPPED1 DDX6 DSEL DYNLL2 ENPP5 EPB41L5 EREG ESR1 FBXO28 FICD FNDC4 FOSL1 FRZB G0S2 GABRR1 GJA1 HABP4 HBP1 HHEX HOXB1 HPRT1 HS3ST5 IGF1 IRF1 KALRN KCNJ10 KDM2A KLF7 KRT76 KRTAP26-1 LDLR LSMEM1 MAF MDM4 MID1IP1 MIER1 MMGT1 MYBL1 NFIA NPNT PAN3 PDZD11 PIGA PIP4P2 PMEPA1 POP7 PPARG PURG QKI RAI2 RAP2C RNF103-CHMP3 RNF38 RO60 RPS6KA5 RRAGD RTCA SAMTOR SBF2 SEC23B SH3D19 SKIDA1 SLAIN1 SLC35E3 SPART SRSF2 ST18 SYBU TES TFB1M TGFBR2 TMEM250 TSC1 TSHZ1 ULK2 VPS37A VSTM2A WDR20 ZBTB18 ZMAT3 ZNF217 ZNF3

Column: peerj-05-2831-s001.xlsx-hsa-miR-138-Unnamed_0
Caption: Raw data of miRNA targets  Click here for additional data file
Genes (97): ADGRA2 AMMECR1 ARNT2 ATRIP BLVRA BNIP3L C7orf33 CAMK2N1 CATSPERG CCDC186 CCND3 CHLSN CLEC19A CLNS1A CLVS1 COG7 COQ9 CPSF1 CREB3L2 CSRP2 CYP3A5 DCP1A DMKN DUSP16 EBPL EID1 EIF4EBP1 EN2 ERI1 F2RL3 FAM120AOS FOXC1 FOXP4 GAMT GTPBP1 HAP1 IGLON5 ITGAL JAZF1 KDELR2 KLF11 LGALS12 LIN52 LYPD5 MIF4GD MRM3 MUC6 MZF1 NFIB NINJ1 NKAIN1 NSFL1C OPRM1 PDE3A PHF19 POM121 POTEG POTEM PPIP5K1 PSTK RARA RASL12 RDH8 RHOC RIBC1 RMND5A RNF24 RORA S100A7A SH2B3 SH3GL2 SHISA5 SIGLECL1 SIN3A SIX5 SLC17A1 SLC35F1 SORCS2 SRRM4 STPG4 STX8 SYT13 TCF3 TFCP2L1 TP53INP2 UBP1 UPK3B VCY VCY1B VIPR1 VIT VSTM2L WFDC10A ZIK1 ZIM2 ZNF66 ZNF704

Column: peerj-05-2831-s001.xlsx-hsa-miR-15b-Unnamed_0
Caption: Raw data of miRNA targets  Click here for additional data file
Genes (94): AK4 AKT3 ANO3 APLN AQP11 ARL2 AXIN2 BCL2L2 BTG2 BTLA C1QL3 C1orf21 C2orf42 CACUL1 CASP5 CCND1 CCNE1 CD80 CDC37L1 CDC42SE2 CDCA4 CFAP45 CMC4 CNOT6L CYB561A3 CYB561D1 DESI1 DGCR2 DNAJB4 EMC4 EOLA1 FAM133B FGF7 GNAI3 GPR63 HTR2A KCNJ2 KCNN4 KDSR KRTAP11-1 KRTAP20-1 KRTAP4-4 LAMTOR4 LSM11 LY9 MAMSTR MYB N4BP1 NEK10 OMG OOEP OSCAR PAPPA PHF19 PIP4P2 PLPP1 PLPP6 PLSCR4 PTH PTPN3 PURA RAB9B RASGEF1B RBM6 RNF144B RPL14 RSPO3 SETD3 SIRT4 SLC9A6 SLC9A8 SMAD7 SMPD1 SNCG SPRED1 SPRYD3 TFCP2L1 TLK1 TMEM100 TMEM74B TNFSF13B TTLL9 UBE2V1 USP25 VPS33B VSX1 WEE1 WIPI2 WNT3A WNT7A ZBTB16 ZBTB34 ZNF622 ZNF697

Column: peerj-05-2831-s001.xlsx-hsa-miR-181a-Unnamed_0
Caption: Raw data of miRNA targets  Click here for additional data file
Genes (91): ARSJ BHLHE40 BLOC1S6 CDKN3 CLVS1 CREBRF FBXO34 GABRA1 GALNT4 GOLGA8G GSKIP HMBS IL2 KLF6 KRABD4 NCALD OOSP2 OSBPL3 POC1B-GALNT4 RBAK RNF34 RORB S1PR1 SRSF7 SS18L2 SSB TADA1 TFRC TMEM45A ZFP14 ZFP30 ZFP62 ZFP82 ZIK1 ZKSCAN1 ZNF12 ZNF124 ZNF136 ZNF14 ZNF140 ZNF181 ZNF182 ZNF23 ZNF25 ZNF256 ZNF266 ZNF268 ZNF283 ZNF286A ZNF302 ZNF345 ZNF415 ZNF420 ZNF436 ZNF439 ZNF44 ZNF440 ZNF441 ZNF443 ZNF470 ZNF471 ZNF487 ZNF490 ZNF491 ZNF527 ZNF544 ZNF558 ZNF559 ZNF563 ZNF564 ZNF584 ZNF586 ZNF594 ZNF606 ZNF616 ZNF625 ZNF655 ZNF667 ZNF669 ZNF699 ZNF700 ZNF709 ZNF778 ZNF780A ZNF780B ZNF791 ZNF799 ZNF83 ZNF844 ZNF846 ZNF850

Column: peerj-05-2831-s001.xlsx-hsa-miR-183-Unnamed_0
Caption: Raw data of miRNA targets  Click here for additional data file
Genes (98): ABRAXAS2 AKAP12 AMIGO2 ANGEL2 ANKMY2 ARPP19 ATG12 ATP5IF1 BTG1 CCDC121 CCL18 CEP170B CPM CRK CSN1S1 CTDSP1 CTDSPL CYCS CYYR1 DBI DHRSX DNAI1 DUSP10 EEF2 FAM217B FOXN2 FRMD6 FRS2 GJD2 GNG12 GNG5 GPR34 GYPA HLA-DMB HTR2A ICA1 IDH2 ITGB1 JHY KCNK10 KCNK2 KCNMB1 KIF2A KLHL28 KLRD1 L3MBTL3 LCK LHFPL2 LIN52 LSM11 MACROD2 MAL2 MBNL1 MDM4 MTA1 MTERF2 NARS2 NRIP2 NUDT4 PCGF6 PCK2 PCLAF PEX19 PFN2 PPP2CA PPP2CB PRKCI PSEN2 PTS RAB27B RAB30 RCN2 REV1 RHPN2 S1PR3 SERP1 SLAIN1 SLC24A5 SLC25A15 SLC25A51 SLC25A52 SMCO4 SMIM3 SREK1IP1 SRSF2 TCF7L2 THAP7 TMEM184C TMSB4X TMSB4Y TSGA10 TTC7B UBE2D4 UFM1 UMAD1 WDCP ZIK1 ZNF750

Column: peerj-05-2831-s001.xlsx-hsa-miR-191-Unnamed_0
Caption: Raw data of miRNA targets  Click here for additional data file
Genes (95): ADCK1 ADO ANAPC10 ASTE1 B4GALT6 BDNF BRD7 BRMS1L CALN1 CDK6 CDKL1 CEBPB CHMP6 CMTR2 COPS4 CRH DAPK1 DBT DCTN4 DDHD1 DDX6 EFR3B EGR1 EMX2 FAM13C FAM78A FANK1 FCHO2 FGF20 GLIS1 GPHRB GPR27 HARS1 HLTF HOXB2 HSPA13 IL1RAPL1 LINGO2 LRRC47 LYZ MAGEH1 MAPRE3 MCM5 MCUR1 MEIS3 MFAP3 MIEF1 MIGA1 MISP MORF4L2 MOSMO MPDU1 MROH2A MRPS7 NEURL4 OR2T34 ORC3 OXSR1 PARP11 PCSK9 PGM2L1 PLCD1 PPP1CB PURB RIDA RNF139 SAFB SATB1 SLC16A2 SLC25A24 SLC7A1 SOX4 SPATA18 SPO11 SSX4 SSX4B TAF5 TBK1 TET1 TMC7 TMEM70 TMOD2 TSPAN13 UNC5B VPS72 VXN WDR88 WIZ YBX3 ZBTB2 ZBTB34 ZCCHC8 ZMYM3 ZNF275 ZNF772

Column: peerj-05-2831-s001.xlsx-hsa-miR-19a-Unnamed_0
Caption: Raw data of miRNA targets  Click here for additional data file
Genes (464): ABCB10 ABCE1 ABRAXAS1 ACAA1 ACOT13 ACTR3C ACVR1 ADGRG4 AGMAT AIPL1 ALDH1A2 ALDOC ALOX12B AMY2A ANKRD12 ANKRD20A1 ANKRD36 APLN ARL6IP6 ARPC5 ARRDC3 ASB18 ATG4A ATP6V1G3 BAG3 BCDIN3D BCL11B BCL7A BEND6 BHMT BLOC1S4 BLZF1 BOLL BRINP1 BTG4 C12orf60 C1QTNF7 C1QTNF9 C21orf91 C3orf80 C4orf33 C5AR1 C9orf153 CA13 CACNB4 CACNG2 CADM2 CALM1 CALM2 CAPRIN1 CBR4 CCDC142 CCDC198 CCNJL CCR1 CD53 CDC42EP3 CDH26 CDH5 CDH8 CDKL1 CEP57L1 CER1 CES5A CETN2 CFAP184 CFAP298 CGGBP1 CHCHD1 CHEK1 CHIA CHRNA9 CIMIP5 CNOT7 CRACDL CRCP CRCT1 CSF2RA CTXN2 CXCL5 CXCR6 CYP4F3 CYTH3 CYTIP DAZL DCK DCTN5 DCUN1D1 DDX55 DEMA1 DERL1 DEXI DPY30 DUSP19 DYDC2 ECT2L EDN1 EDNRB EFCAB6 EGF EGR2 EHHADH EIF2AK2 EIF3F EIF3I EIF4G2 ELOVL2 EMC4 EMP1 EMX2 ENTREP1 EOGT EPYC FAM107B FAM111B FAM120A FAM120AOS FAM13B FAM163A FAM167B FAM171B FAM174A FAM199X FAXC FBXL2 FBXO32 FBXO34 FCGR2A FCRL4 FERMT2 FEZ2 FGF13 FILIP1 FNIP2 FOXC2 FOXR2 FRK FSCN3 FUNDC1 FUT1 FYTTD1 G3BP1 GATM GC GDF5 GIMAP5 GLT1D1 GNA13 GNAO1 GNAQ GPATCH11 GPR151 GPR174 GPR63 GRIK1 GRIK2 GRPEL2 GYPE GZF1 H3-5 H4C4 H4C8 HEBP2 HELLS HMGCS1 HOXA6 HSD11B1L HSDL1 HSPB8 HTRA1 IFI35 IFI44L IFT20 IGDCC3 IGF2BP2 IGFBP5 IKZF2 IL15 IL17A IL18 IL23R IL7R INHBA INSL5 IRX3 ISL1 JADE1 JAGN1 JKAMP KASH5 KCNB2 KCND2 KCND3 KCNJ6 KCNK2 KDELR3 KIAA0040 KLF10 KLHL20 KLHL34 KLRB1 KPNA3 LAMP2 LCOR LIAS LIN28A LIN28B LIN7C LIX1 LRMDA LRRC17 LRRC2 LRRFIP1 LSM3 LUC7L3 LUM LYRM1 MAF MAP2K4 MBNL1 MCUR1 MDM2 MEX3D MFSD12 MKX MLF1 MLLT10 MMP21 MOB1B MOG MPLKIP MRPS6 MS4A4A MTERF3 MXI1 NABP1 NADK2 NCEH1 NCMAP NECAB1 NEGR1 NENF NFE2L2 NMNAT1 NPIPB11 NPIPB5 NPIPB6 NPIPB7 NPIPB8 NPIPB9 NRBF2 NREP NRG1 NRXN1 NRXN3 NT5C3A NTRK2 NTS NUDT11 NUMB NXPE1 OGG1 OLIG3 OOSP2 OPRM1 OR12D3 OSGIN2 P2RX7 P2RY12 PABPC5 PALLD PAN2 PARP16 PATE1 PCYOX1 PDAP1 PDPN PFDN4 PFN2 PGR PHLDA1 PHYHIPL PIGH PIWIL4 PLCH2 PLCXD3 PLXDC2 POFUT4 POLQ PPP1R3B PPP1R3D PPP2R5A PRDM14 PRDM6 PRDM7 PRR11 PRRG1 PSAP PSAT1 PSD3 PSMC1 PSMC3IP PSMD10 PTCD2 PTGES3L PTPN5 PTPRM PUM2 RAB30 RABGAP1L RANBP17 RAX RBL2 RBM41 RBM43 RDH11 REEP1 RETREG1 RFESD RFPL4B RGS17 RHBDL2 RHOXF2B RING1 RNASEL RPL31 RPL7L1 RPLP0 RPP14 RRM2 RSAD2 RSPRY1 RTL4 RUNX2 RWDD4 S1PR1 SAMD11 SAMD5 SAMD8 SCARF1 SCRN1 SEMA6A SERPINB13 SERTM1 SEZ6L SFRP1 SGCD SGCZ SHISA9 SHTN1 SIRPB2 SIX3 SIX6 SKA2 SLAMF7 SLC10A1 SLC18B1 SLC22A10 SLC25A6 SLC38A1 SLC39A8 SLC43A3 SLC60A1 SMCO3 SMPDL3B SNX24 SP4 SPATA21 SPRY2 SPSB2 SQSTM1 SRP9 STX8 SUCNR1 SURF4 SWAP70 SYNJ2BP TAFA4 TAOK3 TBC1D22A TCEAL7 TENM1 TFB2M THAP10 THAP11 THAP12 TLCD2 TLX2 TM4SF1 TMED2 TMEM106A TMEM178A TMEM239 TMEM255A TMEM41B TMEM71 TMPRSS11E TPD52L3 TRABD2A TRAPPC3L TRIM2 TRIM32 TRIM43 TRIM7 TRIQK TRMT61B TRPC1 TTC32 TUB TUBB1 TUT4 TVP23B TXK UBE2R2 UBQLN1 UBR7 UCP1 URAD USHBP1 USP50 VCP VSTM2A VWC2 VWC2L WDFY1 WDSUB1 WSB2 WWP1 XAF1 XIAP XKR4 XKR6 ZDHHC21 ZDHHC3 ZFAND1 ZFP69B ZNF117 ZNF208 ZNF226 ZNF260 ZNF28 ZNF326 ZNF345 ZNF37A ZNF439 ZNF468 ZNF525 ZNF534 ZNF563 ZNF597 ZNF611 ZNF616 ZNF667 ZNF681 ZNF701 ZNF704 ZNF728 ZNF75D ZNF79 ZNF808 ZNF813 ZNF816 ZNF829 ZRANB1

Column: peerj-05-2831-s001.xlsx-hsa-miR-221-Unnamed_0
Caption: Raw data of miRNA targets  Click here for additional data file
Genes (469): AASDHPPT ACCS ACKR2 ADAMDEC1 ADAMTS10 ADAMTS13 ADAMTS14 ADAMTS17 ADAMTSL5 ADIPOQ ADM2 AJAP1 ALDH1A2 ALKBH4 ALKBH5 ANAPC15 ANKRD54 ANXA11 AOC3 AP1S2 APOL1 APOL2 ARHGEF37 ARL17A ARL5C ASCL4 ASPHD1 ATP6V0E2 ATP9B ATPAF1 B4GALNT1 B4GALT5 BAK1 BBS9 BDH1 BMF BNIPL BSN BTG2 C11orf21 C19orf73 C1QTNF6 C3orf18 C8orf58 CABP5 CACFD1 CACNB3 CALN1 CAMK2A CAPN15 CASP2 CBS CCDC120 CCDC152 CCDC38 CCND1 CCT3 CD3E CD68 CDCA5 CDHR1 CDHR4 CHMP7 CHRNA1 CHRNA7 CHST14 CIAO3 CIC CLDN2 CLIC5 CNEP1R1 CNGA2 CNR2 COL11A2 COL20A1 COL4A2 COL8A2 COPE CREB3L3 CRHR1 CRKL CRX CRYBG2 CTDSP2 CTXN2 CYB561D1 CYBC1 CYP1A2 CYSLTR2 CYTL1 DAND5 DAPK2 DBNDD1 DCTN3 DDTL DDX11 DERL3 DGCR2 DHX35 DMBX1 DNAJB6 DNAJC22 DNAJC28 DOLPP1 DPEP1 DRAXIN EBP EDN2 EFNA1 EGR3 EMID1 EPO EVA1C EVC F2RL3 FADD FAIM2 FAM156A FAM156B FAM168A FAM186B FAM53C FAM89B FBXL7 FCAR FNTB FOXS1 FUT2 FUT5 FYCO1 FZD10 G6PC1 GALNT10 GDF6 GDPD5 GEMIN6 GFOD2 GFUS GGT6 GJA3 GLDN GLIS1 GMEB1 GNA14 GOLT1A GPATCH11 GPR137 GPRASP3 GPRC5C GRAP GRB2 GRIK2 GRIN2C GRM2 GSG1 GSTK1 GSTM4 GTPBP1 H2AC6 HACD3 HAGHL HAS3 HDDC3 HEATR5A HEPN1 HES2 HES3 HES7 HNRNPA1 HOXA1 HPCAL4 HS6ST1 ICOSLG IFITM2 IFNLR1 IL12B IL3RA INMT INSIG2 IRAK2 IRAK4 ITGB5 JAK2 JDP2 KCND3 KCNIP3 KCNJ10 KCNJ5 KCNK7 KDM2A KIAA1143 KIF1C KIF6 KLK10 KLRK1 KMT2A KMT5A KNOP1 KRT80 KRT84 KRTAP4-5 KRTAP5-9 KSR1 LAD1 LDLR LDLRAD2 LDOC1 LIG3 LILRA1 LIPT2 LPCAT3 LRRC3 LRRTM2 LY6D MAB21L3 MACF1 MAVS MBD3 MED19 MED22 METTL6 MEX3B MEX3C MFSD6 MGAT5 MLEC MOGS MORC3 MRPL27 MRPL35 MUC5B MXD3 MYO1C MYZAP NADK NAGA NATD1 NDUFB10 NECAP2 NEMP1 NF2 NGB NHERF1 NIBAN1 NKX1-2 NKX6-3 NME3 NMUR1 NOL12 NOS1 NOTCH1 NOTO NPDC1 NPY4R NRBF2 NRIP2 NRIP3 NT5C1A NTSR1 NUDT10 NUP50 OCSTAMP OGG1 OR10S1 OR4N4 P2RX3 P3H3 PAQR4 PARG PAXIP1 PCBP4 PGK1 PGLYRP2 PGPEP1 PIGA PIGQ PLA2G2C PLA2G2D PLCXD1 PLEKHG4B PLPP7 PNMA3 PNMA8A PNPO PODXL POFUT1 POGK POLH POLR3A POM121 PPIL4 PPM1M PPP1R12C PPP1R16B PPP1R1B PRELID2 PRICKLE2 PRKCZ PRND PRNP PRX PRXL2C PSAPL1 PSD2 PSG6 PSMB2 PSMG4 PTP4A2 PXDC1 RAB17 RAB28 RAD51 RASL10B RASSF7 RBM23 RCN3 REC8 RFLNA RGMA RHOD RIC3 RNF222 RNMT ROGDI RRP15 RRP7A RTF2 RUNDC3B RUSC2 RWDD3 S100A7A SACK1F SAMD12 SAMD14 SBK1 SCN2B SCUBE1 SDC4 SDHA SDHAF1 SDIM1 SEPSECS SERPINB13 SERPINF2 SGCD SGTB SHISAL1 SHPK SKA1 SLC10A2 SLC1A7 SLC25A22 SLC26A1 SLC30A2 SLC30A3 SLC30A7 SLC38A12 SLC6A15 SLC9A8 SMAGP SMG5 SMTNL2 SMUG1 SNX12 SNX22 SNX27 SORCS1 SPARC SPATA12 SPDL1 SPN SPRN SRARP SRRD SRRM4 ST3GAL3 ST8SIA1 SULT1B1 SUOX SUV39H1 SV2C SYNGR3 SYT12 SYT15 TADA2B TAF13 TECPR2 TEX19 TEX261 TGFBRAP1 TINF2 TMBIM1 TMED1 TMEM129 TMEM154 TMEM201 TMEM215 TMEM217 TMEM221 TMEM37 TMEM38A TMEM92 TMEM95 TMIE TMPRSS4 TNFRSF13C TNFRSF21 TNR TOMM40L TOR1AIP2 TOR2A TP63 TPPP TRARG1 TRIM14 TRIM44 TRIM54 TSN TTC39C TTC9 TTLL9 TTYH1 TVP23C TXLNA UBE3B UBL4A UBQLN2 UQCC3 USH1C UVSSA VASH1 VMA22 VSX2 VWA1 WARS2 WDR31 WDR38 WIPF3 WSCD1 XKR7 XKR8 ZC3H10 ZCCHC24 ZDHHC18 ZDHHC6 ZFP36L1 ZFP69B ZFR2 ZFYVE28 ZIK1 ZNF207 ZNF33A ZNF425 ZNF445 ZNF488 ZNF526 ZNF549 ZNF587 ZNF589 ZNF592 ZNF665 ZNF667 ZNF704 ZNF708 ZNF784 ZNF791 ZNF878 ZNHIT1 ZSCAN5A

Column: peerj-05-2831-s001.xlsx-hsa-miR-25-Unnamed_0
Caption: Raw data of miRNA targets  Click here for additional data file
Genes (464): ACADS ACBD7 ACSBG1 ACTN1 ADA2 ADAMTS10 ADCY9 ADD1 ADGRB1 ADGRD2 AGMAT AKT1S1 ALKBH6 ALOX5AP AMPD2 ANKDD1A ANKS1B AP4S1 APBB2 APLN APOBEC3C APOBEC3F APOL2 APTX ARHGAP1 ARHGAP17 ARHGAP27 ARHGEF5 ARL5C ARMC6 ASB18 ASPNAT ASPSCR1 ATAD3C ATOH8 ATP5MJ ATP6V1H ATP8B3 ATP9A AVP B3GAT3 BBS5 BCAM BCAR1 BCKDK BEGAIN BET1L BNIPL BPHL BPNT1 BRD4 BSDC1 BTBD19 C11orf87 C19orf73 C1QA C1QL1 C1QTNF9 C1orf159 C5AR2 C5orf15 C6orf141 C7 CACNA1B CACNG7 CALML3 CASP2 CASS4 CBLN2 CBY3 CCDC106 CCDC125 CCDC163 CCDC38 CCDC50 CCL28 CCNF CCNP CCSER2 CD300LG CD96 CDC42SE1 CDH17 CDHR1 CDON CDYL2 CEACAM8 CEP162 CERS1 CFAP418 CGAS CHERP CHST6 CIMIP5 CKS1B CLPP CLU CMIP CNN2 CORO1B CORO6 COX4I2 COX7B CPLX1 CPLX4 CPNE9 CRKL CROCC CRTAP CRTC1 CRTC3 CST3 CTCFL CTRC CYB561 CYB561D1 CYCS CYP17A1 CYP1A2 CYTH1 DBH DBN1 DBP DBR1 DDA1 DFFB DGKD DHFR DLGAP2 DLL3 DPF1 DPPA3 DPPA4 DTX3L DUSP16 DUSP22 DUSP28 DYSF EEF2KMT ENTPD5 EPHA2 EPHB6 EPSTI1 ESPN EVX1 EXTL1 F8A1 F8A2 F8A3 FAH FAM219A FAM228A FAM234A FASTKD4 FBXL16 FBXL18 FBXO21 FGF18 FIBP FKBP8 FNDC10 FOSB FOXB1 FOXK1 FOXP3 FSCN1 FTO FUT2 FXYD1 GAB4 GALR3 GAREM2 GJD3 GOLGA3 GPR17 GPR62 GPX1 GRWD1 GSDMA GUCD1 GYS1 HASPIN HAVCR2 HCK HECTD3 HELZ2 HES2 HIP1 HMGA1 HOXA13 HOXA3 HOXB5 HOXB7 HP1BP3 HPD HSPB6 IDH3G IHH IHO1 IL20RB INSM1 IRF4 IRGQ JAM2 JUND KANSL3 KCNK4 KCNMB2 KIAA1755 KIF18B KIF22 KLK7 KLK9 KPNA6 KRT3 KRTAP17-1 LARGE2 LCP1 LDHD LENG8 LGI4 LHX6 LILRA5 LIMS2 LIN7C LIX1L LMNTD1 LPCAT3 LRFN2 LRIG2 LRRC25 LRRC3 LRRC4B LRTOMT LTBP4 LTO1 LY6H LY9 LYLDT1 MAB21L2 MAP1LC3C MARK2 MARVELD1 MBOAT1 MEN1 MICAL2 MICALL1 MIDN MIOX MISO1 MLANA MMP17 MOAP1 MOB3A MRI1 MRPS12 MRPS17 MS4A10 MSC MT-ATP6 MTFMT MTSS2 MVB12B MYADM MZF1 NAT14 NCOR2 NDE1 NDUFV3 NECTIN1 NF2 NFIX NHLH2 NRBP2 NUAK2 NUDT15 NUDT19 NUDT4 NUMA1 NXN OLFML2A OLIG1 OR2C3 OSCAR OTP PAX2 PCDHB11 PDK3 PEAK3 PHLDA1 PHYHIP PIP5K1C PLCH2 PLCXD1 PLOD3 PMF1 POLDIP2 POLR1D POLR1G POU3F1 PPIB PPM1G PPP1R3F PPP2R2D PRDM12 PRDM7 PRDM9 PRELID3A PRF1 PRKCZ PROSER2 PRR18 PRRT1 PRTFDC1 PSG5 PSMG4 PTP4A3 PTPN1 PTPRF QPCTL QSOX2 RAB11B RAB31 RAB40C RAB5C RANGAP1 RARA RASD2 RASL10A RAX RDH13 RECK RELL1 RENBP RERE RNASEL RNF24 RPP25 RPS28 RREB1 RRP1 RRP12 RSPO4 RTBDN RTF2 RTL10 RTL6 RTL8A RTN3 RUNDC3B RUVBL1 S1PR2 SAMD15 SCARF1 SCN2B SCNN1A SCRT1 SDC1 SEMA3F SEMA6B SERINC3 SFMBT2 SFTPB SHPK SIGLEC8 SIX3 SIX5 SKI SKP2 SLC13A4 SLC15A1 SLC16A4 SLC16A5 SLC16A8 SLC1A2 SLC25A1 SLC25A45 SLC2A12 SLC35B2 SLC36A3 SLC48A1 SLC6A11 SLC6A17 SMPD4 SMUG1 SNAP23 SNX29 SORCS1 SOX12 SP8 SPACA4 SPATA2L SRPK1 ST3GAL3 ST6GAL2 STEEP1 STK4 STOM SUDS3 SYT13 SZRD1 TADA2B TANGO2 TAPBP TBC1D3 TBC1D3G TBL1X TBR1 TBXA2R TCF7L2 TEDDM1 TGFBI TH TINAGL1 TJP3 TLX3 TMEM214 TMEM97 TNFRSF13C TNNT3 TOR2A TP63 TPM3 TPSG1 TRAPPC2 TRIM16 TRPV1 TRUB2 TSPAN17 TTC39B TTLL6 TULP3 UNC119 UTF1 VENTX VMA21 VMAC VPS28 VPS37B VWA1 VWC2L WDR76 WHAMM WNT3 WNT3A ZBTB25 ZBTB8B ZC2HC1C ZDHHC8 ZNF169 ZNF185 ZNF221 ZNF280B ZNF282 ZNF33A ZNF490 ZNF528 ZNF546 ZNF548 ZNF579 ZNF726 ZNF749 ZNF772 ZNF787

Column: peerj-05-2831-s001.xlsx-hsa-miR-223-Unnamed_0
Caption: Raw data of miRNA targets  Click here for additional data file
Genes (461): ABHD17B ABRAXAS1 ACR ACSL4 ACTL7B ADGRG2 ADH1B AGAP4 AGAP5 AGAP6 AGAP9 AGBL3 AGO3 AIMP1 AKAP4 AKR7L AKTIP ALDH1L2 ALG10 ANGPTL2 ANKRD42 ANKRD66 ANO5 ANOS1 APOBEC3D APOBEC3G ARF6 ARID4B ARL9 ARPC5 ASF1A ASH2L ASZ1 ATG12 ATP2C1 ATP7A AVPR1A B3GNT5 BAG2 BBS4 BCO2 BMP4 BTBD19 BTF3 C10orf90 C16orf54 C1orf198 C1orf74 C6orf118 C9orf152 C9orf153 CA8 CALM1 CAMK2N1 CAPN2 CASP3 CBR4 CCDC102B CCDC170 CCDC191 CCDC70 CCDC71L CCDC91 CCL16 CCN6 CD177 CDH13 CDK6 CDKN2B CENPL CHAC2 CHIC1 CHRNA9 CHST2 CIBAR1 CIMAP3 CLCC1 CLDND1 CLEC12B CLEC1A CLEC1B CLEC2D CLEC9A CNFN CNRIP1 CNTNAP5 COL8A1 COMMD10 COPS2 CORO6 CPLX4 CTBS CTSE CTSV CWH43 CXCL11 CXCL14 CYBB CYP3A4 CYP3A5 CYP7A1 CYREN DCLK1 DDX19B DEFB110 DEK DENND2C DENR DEPTOR DESI2 DGKE DGKH DIDO1 DIO2 DIPK2A DLK2 DPP4 DSTN DUS4L DUSP14 DYM DYNLT1 EDDM3B EFHC1 EFNB2 EGR3 EIF1AX EMB EPDR1 ERAP1 ERICH4 ETFRF1 ETV1 FAM89B FAM9C FGF7 FIGN FNDC3B FRMD3 FRRS1L FSBP FUT9 FUZ GABRA4 GABRA6 GABRB3 GABRG1 GABRR1 GFRA1 GIMAP7 GJA1 GJE1 GLRA2 GLT6D1 GMCL1 GNA13 GNAQ GNPDA2 GPATCH2L GPNMB GPRASP3 GPX8 GRB2 GSG1 GTPBP2 H2AC8 HAS2 HLA-DPB1 HLF HMGN5 HNRNPDL HSD17B3 HSF1 HSPA1A HSPB3 HTR1F ICAM4 IFNA21 IGF1 IL20RB IL2RA IL31RA IMPG1 INO80D INTS12 ISCU ITPRIPL1 KCND3 KCNJ13 KCNJ16 KCNJ3 KCNJ6 KCNMB1 KCNT2 KIF2B KLF5 KLHL13 KLHL23 KLHL9 KLRC3 KRABD1 KRT28 KRTAP13-1 KRTAP4-7 LACC1 LAMP2 LAPTM5 LAYN LECT2 LHFPL3 LHFPL5 LIPG LPAR5 LRCH2 LRP3 LRRC19 LRRC31 LRRC59 LRRC69 LRRC75A LRTM2 LTB4R2 MAB21L1 MACC1 MAFA MAGEE2 MAK16 MARS2 MATN3 MATR3 MBL2 MDFIC MDM4 MED12 MEI4 MFAP3 MFSD2B MGAT4C MGRN1 MIER1 MMP16 MMP7 MPC1 MPZL2 MRPL12 MSANTD3-TMEFF1 MTPN MYF5 NECAB1 NHS NHSL1 NOP2 NPAT NPPC NPY1R NUP58 NUS1 NXNL2 OLAH OLFM2 OLFM3 OR10J5 OR2H1 OR5B2 OSBPL9 OSTN OTULINL PACRGL PALLD PANX3 PATJ PCBD2 PCGF3 PDE1C PDP1 PDSS1 PEAK1 PEX3 PFDN6 PFN1 PGRMC1 PID1 PIGF PIGV PLA2G12A PLAG1 PLEKHS1 PLIN5 PMP2 PMS2 POC1B POLR3G PON1 POU3F2 PPDPFL PPM1D PPP1CC PPP1R1C PPP6R3 PRDM4 PRSS56 PTGES3 PTGR2 PTTG1IP PUS10 PYCARD PYGO1 RAB13 RAB22A RAB27B RAB9A RABL2A RABL2B RAD54B RANBP10 RASSF6 RBM18 RBMS1 RBP3 RCSD1 REG4 REV3L RGS21 RGS4 RGS7BP RGSL1 RHEX RHOBTB3 RHOQ RILP RNF103 RNF212 RNGTT ROCK2 RPL7L1 RPS6KC1 RRAS2 RTL3 RTL8A RTL8C RUNX1T1 RWDD4 SCGB2A2 SCML4 SEPTIN4 SETD9 SGTB SH3BP5 SHE SIM1 SLC12A8 SLC17A1 SLC24A2 SLC25A43 SLC25A46 SLC25A48 SLC2A2 SLC30A6 SLC35E3 SLC35E4 SLC46A3 SLC48A1 SLCO4C1 SMAD9 SMIM10 SNTB1 SNX16 SPACA1 SPATA31F1 SPIN1 SPOPL SPRY2 SPX SRBD1 SSR1 SSUH2 STAT1 STK31 STMP1 STS STX18 SYNJ2BP SYPL1 SYT10 TAF13 TBC1D26 TBC1D7 TBCA TCF15 TEAD1 TECRL TENT5A TEX30 TFAP2B TIMP3 TM2D2 TMEFF1 TMEM144 TMEM170A TMEM170B TMEM18 TMEM196 TMEM209 TMEM215 TMEM37 TMEM41A TMEM69 TMX4 TNFSF10 TNFSF14 TOGARAM1 TOMM20 TPK1 TPMT TRAPPC10 TRAPPC3L TRIM64B TRMT10A TSPAN18 TUBB1 UBA3 UBE2Q2 UBE2V2 USP10 VAMP7 VENTX VPS4B VRK2 WDR41 WDR64 WSB1 WWC3 WWOX XKR3 XKR4 XRCC5 YAF2 YPEL2 ZC2HC1A ZC3H12B ZC3H12C ZDHHC2 ZFP30 ZFPM2 ZIK1 ZNF14 ZNF169 ZNF195 ZNF268 ZNF350 ZNF37A ZNF415 ZNF431 ZNF441 ZNF449 ZNF506 ZNF552 ZNF557 ZNF774 ZSWIM1 ZZZ3
